Paper: PMC12159957
Source: Rummagene, which extracts columns of genes from supplementary tables. Genes are given as human symbols even where the study used another organism, and not in the table's order.

Column: mmc1.pdf-0-Interacting_Protein
Genes (5): EFTUD2, KDM3A, KDM3B, PRMT5, SNRNP200

Column: mmc2.xlsx-KDM3A_IP-Table_S1_Spectral_counts_of_KDM3A_and_KDM3B_interacting_proteins_Related_to_Figure_1
Genes (157): ACIN1, ACTL6A, ATRX, BANF1, BCAS2, BUB3, CBX1, CBX3, CBX5, CDC5L, CDC73, CHD4, COIL, CSNK2A1, CTBP2, CTR9, CWC15, CWC27, DDB1, DDX21, DDX5, DHX15, DKC1, DNMT3A, DNMT3L, DYNLL2, EED, EFTUD2, EIF3B, EIF4A3, ESRRB, EZH2, FIP1L1, FNBP4, H1-1, H2AC16, H2AC4, H2AX, H2AZ1, H2BC14, H3-5, H3C1, H3C2, H4C1, HDAC1, HDAC2, HDAC6, HDGF, HDGFL2, HELLS, HNRNPA3, HNRNPM, HSPH1, IGF2BP1, IK, ISY1, KAT7, LYAR, MACROH2A1, MDN1, MORC3, MRTO4, MSH2, MSH6, MTREX, MYBBP1A, NHP2, NOLC1, NOP56, NOP58, NPM1, NPM3, NUCLEOLIN, NUMA1, NUP37, PABPN1, PAF1, PARP1, PCBP1, PCBP2, PCNA, PCNP, PHF5A, PLRG1, POLR2A, POLR2C, POLR2D, PPIE, PPIH, PPP2CB, PRPF19, PRPF4, PRPF40A, PRPF6, PRPF8, PSIP1, PSPC1, PTGES3, RBM25, RBPJ, RCC1, RIF1, RRP9, SAP30BP, SART1, SF3A1, SF3A2, SF3A3, SF3B1, SF3B2, SF3B4, SF3B5, SF3B6, SKIC8, SMARCA5, SMARCC1, SMNDC1, SMU1, SNRNP200, SNRNP40, SNRPD2, SNRPE, SNRPG, SRRM1, SRRM2, SRSF1, SRSF4, SRSF5, SRSF6, SRSF9, SSB, SSRP1, STRAP, SUGP1, SUZ12, TARDBP, TCOF1, THOC3, THOC6, TOP2A, TOP2B, TPT1, TPX2, TRA2A, TRA2B, TRIP12, TUBB, TXNL1, UBTF, UHRF1, USP39, VRK1, WDR18, WDR5, WDR82, XPO1, YBX3

Column: mmc2.xlsx-KDM3B_IP-PROTID
Genes (155): ACIN1, ACTL6A, BANF1, BCAS2, CAND1, CBX1, CBX3, CBX5, CDC5L, CDC73, CDK1, CDK11B, CHD4, COIL, COPE, CPSF2, CSNK1A1, CSNK2A1, CSTF2, CSTF3, CTR9, CWC27, DDB1, DDX18, DDX21, DDX39B, DDX5, DDX50, DEK, DHX15, DKC1, DNAJC8, DNMT3A, DNMT3B, DNMT3L, DYNLL2, EED, EFTUD2, EIF4A3, FIP1L1, GRWD1, H1-5, H2AX, H2AZ1, H2BC14, H3-5, H3C1, H3C2, HDAC1, HDAC2, HDAC6, HDGFL2, HELLS, HNRNPA3, IGF2BP1, IK, LYAR, MACROH2A1, MDN1, MKI67, MORC3, MSH2, MSH6, MYBBP1A, NOLC1, NOP2, NOP56, NOP58, NPM1, NUCLEOLIN, NUMA1, NUP37, PABPC1, PABPN1, PAF1, PCBP1, PCBP2, PCNP, PDIA3, PHF5A, PLRG1, PNN, POLR2A, POLR2B, POLR2E, PPIE, PPIH, PPIL1, PRPF19, PRPF6, PRPF8, PSIP1, PSPC1, RAE1, RANBP1, RBM17, RBPJ, RCC1, RFC4, RIF1, SAFB, SAP30BP, SART1, SF3A1, SF3A2, SF3B4, SF3B5, SKIC8, SMARCA5, SMARCC1, SMARCE1, SMNDC1, SMU1, SNRNP200, SNRNP40, SNRPA1, SNRPE, SNRPG, SNW1, SRP19, SRRM1, SRRM2, SRRT, SRSF1, SRSF4, SRSF5, SRSF6, SRSF9, SSB, SSRP1, STRAP, SUZ12, TARDBP, TCOF1, THOC3, THOC6, TOP2A, TOP2B, TPT1, TPX2, TRA2A, TRA2B, TRIP12, TUBB, TXNL1, UBTF, UHRF1, USP39, VRK1, WDR18, WDR5, WDR82, XPO1, YBX1, YBX3
